Source: Rummagene, which extracts columns of genes from supplementary tables. Genes are given as human symbols even where the study used another organism, and not in the table's order.

Genes (5): BAK1 IL10 MMP3 MMP9 TIMP2
Column: v1.xml-Table_4-Gene

Paper: PMC3014318
